Paper: PMC7596434
Source: Rummagene, which extracts columns of genes from supplementary tables. Genes are given as human symbols even where the study used another organism, and not in the table's order.

Column: BMRI2020-5891016.nxml--Common_name; BMRI2020-5891016.nxml--Receptors
Caption: MMP13, MMP3, and ESR1. The docking scores for each target protein are shown in **Table 2**  Vina scores and cavity information of the docking simulation pose for each targeted protein and kaempferolxGSK3BDAPK1CDK6CDK2EGFRSRCKDRMMP13MMP3ESR1
Genes (10): MMP3 MMP13 CDK6 GSK3B SRC EGFR CDK2 DAPK1 KDR ESR1

Column: 5891016.f1.docx-0-Targets
Caption: Table S1: information on kaempferol-related targets. Table S2: information on GC-related targets. Table S3: GO terms of therapy target genes and their corresponding count, corrected P values, and gene count  Click here for additional data file
Genes (24): DAPK1 TTR CDK2 HSD17B1 CA12 MMP3 ESR1 AKR1B1 SRC BACE1 F2 CDK6 PYGL CDK5R1 BCHE EGFR GSK3B PIM1 CA1 ESR2 CA2 MMP13 KDR AMY1A
